Gene lists read by software from the paper's tables and supplementary files (Rummagene). Names were converted to human gene symbols, whatever the organism studied; row order is not kept.

Genes (6): CCL2 VEGFA IL10 CALCA IL6 CXCL10
Column: 13075_2021_Article_2463.nxml--Analyte
Caption: serum of experimental mice. Mice fed the western diet showed increased levels of interleukin (IL)-**1**  Multiplex analysis of cytokines, chemokines, and growth factors in serumChow, n = 6Mean (SD)IL-1BIL-6IL-10IP-10KCMCP-1TNFaVEGF

Paper: PMC7983381
